Source: Rummagene, which extracts columns of genes from supplementary tables. Genes are given as human symbols even where the study used another organism, and not in the table's order.

Genes (90): ACP1, ALKAL2, ATP5ME, ATP8A1, BACE2, BSG, BTNL9, CAPN1, CBS, CCDC82, CFAP65, CFD, CNTNAP3, CPLX1, DES, FADS1, FAM110C, FEV, FGF22, FGFRL1, FSTL3, GCSAML, GMPPA, HCN2, IGFBP2, IGFBP5, IHH, INHA, KCTD21, KCTD8, LGALS12, LIMCH1, LUZP2, MAEA, MAN1A1, MED16, MIER2, MTMR2, MYT1L, NARS2, NHEJ1, NSD2, OBSL1, OR11L1, OR2AJ1, OR2B11, OR2G2, OR2G3, OR2G6, OR2L13, OR2T6, OR6F1, PCGF3, PDE6B, PLAAT3, PLAAT5, PLPP2, POLA2, POLN, POLRMT, PRKAG3, PRSS57, RACK1, RNF126, SBNO2, SH3YL1, SHC2, SLC30A9, SLC37A1, SLC49A3, SLC71A2, SNTG2, SPEG, SYT7, TENM4, TFF1, TFF2, TMPRSS2, TMPRSS3, TPO, TRIM58, TRIM7, TUBA4A, UMODL1, USP35, WNT10A, WNT6, ZNF496, ZNF672, ZNF692
Column: DataSheet1.xlsx-Sup_table2-Supplementary_table_2_Genes_indicated_by_significant_SNVs_in_iSAFE_test_together_with_its_maximum_FPKM_and_associated_tissue
Caption: Click here for additional data file

Genes (39): AFF3, ALDH1A2, CCPG1, CHST10, CNTN4, DNAAF4, EIF5B, IL18RAP, IL1R1, IL1R2, IL5RA, KBTBD8, LRIG1, MAGI1, MAP4K4, MNS1, NDST4, NEDD4, NPAS2, PIERCE2, PIGB, PRTG, PYGO1, RAB27A, REV1, RFX7, RFX8, SLC25A26, SLC9A4, SUCLG2, SUMF1, TAFA1, TAFA4, TBC1D8, TCF12, TEX9, TMEM182, TXNDC9, UNC13C
Column: DataSheet1.xlsx-Sup_table2-Unnamed_3
Caption: Click here for additional data file

Genes (74): ABCA1, ADAMTS3, ALDOA, APOF, ASPHD1, AVEN, CCDC32, CHAC1, CHP1, CHRM5, CLN3, DCK, DCTPP1, DLL4, DYRK1A, EIF3CL, FBRS, FIMP1, FKTN, FSD1L, GC, GDPD3, GRSF1, HLCS, IL27, INO80, ITGAL, ITGAV, KATNIP, KCTD13, KIF22, KNL1, LAT, MORC3, MVP, NIPSNAP3A, NUPR1, OR13C3, PAGR1, PIGP, PLA2G4D, PLA2G4E, PPP4C, PRR14, PSMB1, QPRT, RPL10L, RPUSD2, RTF1, SEZ6L2, SGF29, SIM2, SLX1A, SPN, STAT2, SULT1A1, SULT1B1, SULT1E1, TBP, TBX6, TFPI, TLCD3B, TMEM219, TMEM62, TTC3, UBR1, UGT2B10, VPS26C, YPEL3, ZC3H15, ZNF629, ZNF688, ZNF689, ZNF713
Column: DataSheet1.xlsx-Sup_table2-Unnamed_6
Caption: Click here for additional data file

Genes (131): ABTB3, ACOXL, ACP1, ACTG2, ADAMTS10, ADAMTS3, ADGRE1, ADRA2B, ALDH1L2, ALKAL2, ALMS1, ANAPC15, ANKRD23, ANKRD39, APLNR, ARL8A, ART1, ASTL, AUP1, BPIFC, CCDC142, CIP2A, CLP1, CLPB, CNGA3, CNNM3, CNNM4, CNOT12, CSRP1, CTNNA3, DQX1, DZIP3, ELF3, EXOC2, FAHD2A, FBLN7, FBXO41, FBXO7, FOLR1, FOLR2, FOLR3, GAB1, GC, GPAT2, GPR37L1, GYPA, GYPB, HBE1, HHIP, HHLA2, HTRA2, IFT57, IL18BP, INPP4A, INPP4B, IPO9, ITPRIPL1, KANSL3, KCNIP3, LAD1, LAMTOR1, LEMD3, LMOD1, LRRC51, LRRTM3, M1AP, MALL, MED19, MGAT4A, MRPL53, MRPS5, MSRB3, NCAPD3, NPFFR2, NPHP1, NUMA1, NUP98, OR51B4, OR51C1, OR51D1, OR51E1, OR51G2, OR5B2, P2RX3, PCGF1, PGAP2, PHLDA3, POLN, PRDM4, PRG3, PROM2, PTPN7, PWP1, RHOG, RNF121, RNPEP, RRM1, RTCB, RTN4RL2, SEMA4C, SEMA4F, SFXN5, SH3YL1, SLC43A1, SMARCA5, SMTNL1, SSRP1, STIM1, SYN3, TACR1, TET3, TIMM10, TIMM17A, TLX2, TMEM131, TMEM87B, TMX2, TNNI1, TNNT2, TOMT, TPRKB, TRAT1, TRIM68, VAV1, WIF1, YPEL4, ZAP70, ZBTB44, ZC3H6, ZC3H8, ZDHHC5
Column: DataSheet1.xlsx-Sup_table2-Unnamed_9
Caption: Click here for additional data file

Genes (21): ARHGEF38, CCDC14, CYP2U1, DKK2, GIMD1, GSTCD, HEG1, INTS12, ITGB5, KALRN, LEF1, MUC13, MYLK, NPNT, PAPSS1, PPA2, ROPN1, SLC12A8, TBCK, TET2, UMPS
Column: DataSheet1.xlsx-Sup_table2-Unnamed_15
Caption: Click here for additional data file

Genes (7): CACNA1C, GRID1, NRG3, PTPRM, RAB31, SORCS3, TXNDC2
Column: DataSheet1.xlsx-Sup_table3-Unnamed_3
Caption: Click here for additional data file

Genes (8): ABHD2, AKAP13, FAM234A, KLHL25, PDE10A, PODXL, RGS11, RUVBL1
Column: DataSheet1.xlsx-Sup_table3-Unnamed_9
Caption: Click here for additional data file

Genes (139): ABCC6, ACE, ADAMTS13, AHRR, ALOX15B, ALX3, ARHGAP26, ASAP1, ATP6V0A1, ATPAF2, C1QL1, CACNA1D, CCDC141, CCDC3, CCL24, CDC42BPB, CDH18, CFAP74, CHADL, CHD3, CHDH, CHP1, CIMAP1D, CIZ1, CTC1, CTNNA1, CXXC5, CYB561, CYSTM1, DCAF7, DELE1, DHRS3, DNAI4, DNAJC18, DNM3, DNMT1, DPYSL3, DRC3, DRG2, ECSCR, EFTUD2, EHBP1, EIF2AK4, ELMO1, ENO3, FAAP20, GID4, GLS2, GNAQ, GP1BA, GPBP1L1, HARS1, HARS2, HIGD1B, HK1, INCA1, KANSL1, KCNH6, KCTD16, KIF18B, KIF1C, KLHL27, L3MBTL2, LCT, LHFPL3, MADCAM1, MATR3, MCCC1, MEOX1, MICU1, MPP3, NDC1, NKAIN3, NR3C1, NRG2, PCDH1, PCDH12, PCDHB1, PCDHGC3, PCSK5, PFAS, PFDN1, PFN1, PHLPP1, PIGN, PNRC2, PRKCZ, PRPSAP2, PSD2, PURA, R3HDM1, RALA, RANGAP1, RAVER2, RBM5, RBM6, REXO4, RNF14, RNF152, RNF167, RUNX2, SCIMP, SERPINF1, SERPINF2, SHC2, SHMT1, SIL1, SKI, SLC25A11, SLC43A1, SLC4A1, SLC9A3, SMCR8, SMIM33, SNX7, SPRYD4, SRGN, SRSF10, STING1, STKLD1, TANC2, TCEANC2, TMEM201, TMEM59, TMEM69, TNFSF4, TPGS1, TSPAN5, UBE2D2, UBE2W, VPS13D, WDPCP, WNK2, YIPF1, ZC3H7B, ZDHHC7, ZFP1, ZNF354A, ZNRF1
Column: DataSheet1.xlsx-Sup_table4-Supplementary_table_4_Genes_indicated_by_significant_SNVs_in_Fst_test_against_CHBI_together_with_its_maximum_FPKM_and_associated_tissue
Caption: Click here for additional data file

Genes (147): ABCC6, ACE, ADAMTS13, AHRR, ALOX15B, ALX3, ANXA10, AOX1, ARHGAP26, ARMH3, ASAP1, ATP2C1, ATPAF2, BICD1, C1QL1, CACNA1D, CACNA2D3, CCDC141, CCDC152, CCDC3, CDC42BPB, CDH18, CDKL3, CEP72, CFAP74, CHDH, CIMAP1D, CTC1, CTNNA1, CXXC5, CYSTM1, DARS1, DCAF7, DELE1, DHRS3, DNAJC18, DNM3, DOCK3, DPYSL3, DRC3, DRG2, ECSCR, EFTUD2, FAAP20, GID4, GLS2, GNAQ, GPATCH8, GPBP1L1, HARS1, HARS2, HIGD1B, HK1, IDNK, IRAK3, KANSL1, KCNH6, KCTD16, KIF18B, KLHL27, LCT, LHFPL3, LYN, MADCAM1, MAP3K3, MATR3, MCCC1, MCF2L2, ME3, MEOX1, MMEL1, MPP3, MYO1A, NKAIN3, NR3C1, NRG2, NTNG1, PAX5, PCDH1, PCDH12, PCDHB1, PCDHGC3, PCSK5, PFAS, PFDN1, PIGN, PLAG1, PNRC2, PPP2R2B, PRKCZ, PRPF8, PSD2, R3HDM1, RALA, RBM5, RBM6, REXO4, RNF14, RUNX2, SAMD12, SCN4A, SELENOP, SERPINF1, SERPINF2, SETMAR, SGO2, SH2D3A, SHC2, SHMT1, SIL1, SKI, SLC38A6, SLC43A1, SLC4A1, SLC4A10, SLC9A2, SLC9A3, SMCR8, SMIM33, SNX7, SPRYD4, SRGN, SRSF10, ST3GAL4, STING1, STKLD1, TAC3, TACO1, TANC2, TCEANC2, TMEM201, TMEM52, TMEM59, TMEM69, TNFRSF1B, TNFSF4, TPGS1, UBE2D2, UBE2W, VAV1, VPS13D, VWC2L, WDPCP, WNK2, YIPF1, ZMAT2, ZNRF1
Column: DataSheet1.xlsx-Sup_table4-Unnamed_3
Caption: Click here for additional data file

Genes (138): ABCC6, ABHD12, AHRR, ALG12, ALOX15B, ALX3, ANXA10, ARHGAP26, ATP6V0A1, BARD1, BMI1, CACNA1D, CACNA2D3, CCDC141, CCDC3, CFAP74, CHADL, CHDH, CHP1, CIMAP1D, CIZ1, COMMD3, CPLANE1, CXXC5, CYSTM1, DAO, DARS1, DELE1, DHRS3, DNAJC18, DNM3, DNMT1, DOCK6, ECSCR, EIF2AK4, ELMO1, ERC2, ERCC6L2, EYA1, FAAP20, FCER2, FGGY, FOXP2, GDAP1, GPBP1L1, HSD17B12, IGIP, INCA1, IRX1, KANSL1, KCTD16, KIF1C, KLHL27, KLHL3, L3MBTL2, LCT, LDLR, LEMD3, MACROH2A1, MADCAM1, MARCHF10, MATR3, MCCC1, MOB3C, MTHFSD, MYO1A, NR3C1, NRG2, OTOR, PARP4, PAX5, PCDH1, PCDH12, PCDHB1, PCDHGC3, PCSK5, PENK, PFDN1, PIBF1, PIGN, PLAG1, PLEKHA2, PNRC2, PPP2R2B, PRKCZ, PRPF8, PSD2, PTH2R, R3HDM1, RANGAP1, RBM5, RBM6, REXO4, RHOV, RNF14, SCIMP, SERPINF1, SERPINF2, SESN2, SHC2, SIL1, SKI, SLC43A1, SLC4A1, SLC60A2, SMIM33, SNRPB2, SNX7, SOS2, SPAG6, SREK1IP1, SRGN, SRSF10, STING1, STKLD1, SVOP, TAC3, TANC2, TCEANC2, TLCD2, TMEM201, TMEM52, TMEM59, TMEM69, TNFRSF1B, TNFSF4, TPGS1, TSPAN18, TSPAN5, UBE2D2, UBE2W, VPS13D, VWC2L, WDR70, YIPF1, ZBED4, ZC3H7B, ZNF354A
Column: DataSheet1.xlsx-Sup_table4-Unnamed_6
Caption: Click here for additional data file

Genes (146): ADAT1, AHRR, ALG12, ANXA10, ARHGAP26, ASAP1, ATP6V0A1, ATPAF2, BARD1, C1QL1, CACNA1D, CACNA2D3, CCDC141, CCL24, CD14, CDC42BPB, CDKL3, CFAP74, CHADL, CHDH, CIMAP1D, CPLANE1, CTNNA1, CXXC5, CYSTM1, DAO, DCAF7, DELE1, DHRS3, DNAJC18, DNM3, DPYSL3, DRC3, DRG2, ECSCR, EFTUD2, EIF2AK4, ELMO1, ERC2, EZH1, FAAH, FAAP20, GID4, GNAQ, GPATCH8, GPBP1L1, HARS1, HARS2, HIGD1B, HK1, HSD17B12, INCA1, IRAK3, KANSL1, KARS1, KCNH6, KCTD16, KIF18B, KIF1C, KLHL27, L3MBTL2, LCT, LHFPL3, LPCAT1, LYN, MATR3, MCCC1, MEOX1, MPP3, MTHFSD, MYO1A, NR3C1, NRG2, NSUN4, OTOR, PAX5, PCDH1, PCDH12, PCDHB1, PCDHGC3, PCSK5, PENK, PFDN1, PIGN, PLAG1, PLAGL2, PLEKHA2, PNRC2, PPP2R2B, PRKCZ, PRPSAP2, PSD2, PURA, R3HDM1, RAD54B, RANGAP1, RBM5, RBM6, REXO4, RHOV, RNF14, RUNX2, SCIMP, SDR16C5, SHC2, SHMT1, SIL1, SKI, SLC4A1, SLC4A10, SLC6A3, SLC9A3, SMCR8, SMIM33, SNRPB2, SNX7, SRGN, SRSF10, STING1, STKLD1, SVOP, TAC3, TANC2, TCEANC2, TM9SF4, TMCO6, TMEM201, TMEM59, TMEM69, TNFSF4, TSPAN18, TSPAN5, UBE2D2, UBE2W, USP43, VPS13D, VWC2L, WDPCP, WDR70, WNK2, YIPF1, ZBED4, ZBED5, ZC3H7B, ZMAT2, ZNF354A
Column: DataSheet1.xlsx-Sup_table4-Unnamed_9
Caption: Click here for additional data file

Paper: PMC9552183
